Paper: PMC3978476
Source: Rummagene, which extracts columns of genes from supplementary tables. Genes are given as human symbols even where the study used another organism, and not in the table's order.

Column: bcr3597.nxml--Gene
Caption: be correlated with Cho, PCho or GPC concentration (P <0.05), as shown in Table **2**  Correlation coefficients (ρ) and levels of significance ( P ) between concentration of Cho, PCho, and GPC, and expression of genes contributing in the choline metabolism pathwayCHPT1PLA2G1BPNPLA6CHKAGDPD5LYPLA1PLA2G6PLCD1PLD3PNPLA7PLA2G10PLA2G2EPLCB4PCYT1BCHKBPLA2G12BPLA2G4APLCD3PLCB1PLD1SLC22A2
Genes (21): PLCD1, PLD1, LYPLA1, SLC22A2, PLCB1, PLD3, GDPD5, PLCD3, PLA2G10, PLA2G1B, PLCB4, PLA2G2E, PLA2G12B, CHKB, PLA2G6, CHPT1, PCYT1B, PLA2G4A, CHKA, PNPLA6, PNPLA7
